Gene lists read by software from the paper's tables and supplementary files (Rummagene). Names were converted to human gene symbols, whatever the organism studied; row order is not kept.

Genes (71): IQGAP1, SOS1, ACSL1, IL18R1, USP15, STAT3, CR1, FAF1, RAP1A, FOXK2, UBE2K, ACVR1C, WWTR1, RUNX1, PRRC2C, FER, CBFB, MMRN1, SGK3, PUM2, RREB1, EGFR, HTT, LGR4, PTPN2, PIK3R5, RHOBTB3, LDLRAD3, TAF15, BCL6, RHOJ, EXT1, PAK2, PHIP, PCDH7, CNOT1, IFI16, PSEN1, KLHL2, MAPK14, PRKCH, ASH1L, HECTD4, RALGAPA2, NCOR2, ATR, JARID2, APPBP2, LPL, PTBP3, RNF111, PAFAH1B1, BCAS3, ZEB2, ITCH, ROCK1, EHMT1, ACER3, RGS6, SOX5, RAB31, SOD2, IGF1, PDGFC, ATF7IP, CTBP2, NRXN3, PPP6R3, AKAP10, ALOX5, NAIP
Column: mmc1.xlsx-ST_6-Unnamed_164
Caption: Multimedia component 1

Genes (65): ACVR1C, MAPK8, LARP4B, RASGRP3, IKBKB, HAS1, USP15, RREB1, PARP14, ASPM, ASPH, SLIT3, PTPRC, PREX1, BIRC6, IRAK3, ADAM12, MPP7, ANKRD11, UGP2, HIF1A, TCF7L2, XRCC5, PAK2, PSEN1, TBC1D1, STAT3, IFI16, ZBTB7C, RAP1A, RB1, SETX, PRKDC, ST6GAL1, SLC9A9, PDGFC, LIMS1, MTDH, FAM13B, FER, ALOX5, RPS6KA2, SIPA1L1, CR1, RBM47, FUS, PTK2B, TAOK1, ZFAND6, ANLN, IQSEC1, HERC1, NSF, ATR, CBL, KDM6A, JAK2, SH2B3, CUL3, ELF2, KIT, MLXIPL, BNIP3L, LDB2, ROCK2
Column: mmc1.xlsx-ST_6-Unnamed_165
Caption: Multimedia component 1

Genes (68): USP33, RNF213, RELN, SPRED1, WWC1, UBR5, ADIPOQ, XRCC5, NFAT5, TAOK3, MNAT1, PTBP2, RBPJ, SKAP1, EZH2, HIF1A, ATP9A, ABHD5, SMYD3, SLCO2B1, GATAD2B, ESR1, PRKDC, AP3B1, CREBBP, SH3PXD2B, CCDC14, ADAMTS12, RAB7A, HNRNPC, MCU, ANLN, DIP2A, IQGAP1, DEK, FCGR2A, LDLRAD4, RB1, LPL, PAFAH1B1, PPP1R12A, EGFR, BACH1, HTT, PBRM1, RTN4, PARP14, PBX3, SEMA3A, IKBKB, BRCA1, PSEN1, KCNIP2, SLC11A1, SNX9, ATAD2, PALMD, PTPN2, ITCH, SETX, ZFHX3, RBL1, JARID2, ZFP36L1, RAB31, MAPKAP1, KIT, CALCRL
Column: mmc1.xlsx-ST_6-Unnamed_166
Caption: Multimedia component 1

Genes (64): PTK2B, SGK3, ROCK1, JAK2, CCDC88A, IRAK3, ACACB, BARD1, PSEN1, RCSD1, PUM2, YAP1, TBL1XR1, BCAS3, RCOR1, EGFR, HNRNPU, ATXN2, KDM6A, HIF1A, ADIPOQ, ACACA, SIPA1L3, ATF7IP, IL1R1, LRRK2, EXT1, SMYD3, FNIP1, PAK2, CTBP2, PDE4B, MLXIPL, SYK, ADRA1A, SPRED1, SOS1, SMCHD1, FGD4, SEMA3D, NRP2, ABHD5, PCM1, RUNX1, FERMT2, RBPJ, DNM2, RAP1A, PPP1R12A, IFI16, GIGYF2, IQGAP1, PTBP3, SP3, PARVA, MYCBP2, PIK3C2A, LAMA4, DIP2A, APBB1IP, MAST2, BRCA2, RHOJ, AP3B1
Column: mmc1.xlsx-ST_6-Unnamed_167
Caption: Multimedia component 1

Genes (65): APOLD1, PELI1, MAGI2, PTK2B, LGR4, BCL2, CCM2, ATP9B, ARHGAP11B, SEMA6A, ACACA, IRAK3, PIEZO2, SGMS1, MTDH, PTPN2, STX3, PCOLCE2, SPON1, LDB2, ZSWIM6, MELK, ABHD5, FNIP1, RGL1, IL6ST, RPS6KA2, LSM14A, NFE2L2, BRIP1, FHL1, HIF1A, FOXK2, MAN2A1, ADIPOR2, USP33, IKBKB, LDLRAD4, BAZ1A, SYK, CADM1, RAB7A, PPP1R12A, DOCK11, ACACB, PARP14, TCF12, RB1, ARID1A, CTDSPL2, RREB1, ACSL1, PDE3B, ANO6, SIPA1L1, DNM2, JARID2, ITCH, GRB2, STAT4, SLC11A1, PDS5A, ANK3, RNF13, SPPL3
Column: mmc1.xlsx-ST_6-Unnamed_168
Caption: Multimedia component 1

Genes (65): MVB12B, RAP1A, TANK, MCU, PHACTR4, PRKD1, PDS5B, FUS, ARHGAP11B, CUL3, JAK2, BIRC6, NFE2L2, HNRNPU, RNF213, MARK3, DYM, PHIP, ABCA1, NCOR1, SMAD1, UBE2K, SDCCAG8, PTPN2, HERC1, PDE4B, ASTN2, ANO6, SNX13, TBC1D14, IQGAP1, ATG7, CDK5RAP2, PPARG, ACSL1, ATR, LNPEP, LEPR, DYRK1A, KDM2A, MAN2A1, ARID2, SH2B3, ITCH, NRXN1, SLIT3, IGF1, BCL6, ASPH, MAP2K1, SLCO2B1, SPTLC2, ACACA, BUB1B, RNF149, PLXNA4, CUX1, LRRK2, PUM2, SEMA3A, PLSCR4, ARHGAP18, ROCK1, ACVR1C, ACACB
Column: mmc1.xlsx-ST_6-Unnamed_169
Caption: Multimedia component 1

Genes (67): SPRED1, PHACTR2, SIPA1L3, BRCA1, ATP9A, ARHGAP18, MAN2A1, PELI1, PHIP, JAK2, DGKD, ACACB, CD163, PPARG, GIT2, PTPRE, MAPK1, STRN3, GATAD2B, SNX6, KDM3B, NFE2L2, ARID1A, RAB7A, CADM1, CHL1, MANBA, PRKCA, IQSEC1, ACVR1C, DYRK1A, ACSL1, USP9X, GRIP1, C2CD5, PIAS1, BNIP3L, UBR5, NCAPG2, PIK3C2A, PUM2, ABCA1, ACTR2, EDA, LPL, CELF1, RAB10, HNRNPA2B1, STOX2, PHACTR1, BAZ1A, SEMA3D, ARID5B, RNF38, IRAK3, SIPA1L1, STAT3, RREB1, RB1, JARID2, ACACA, ITLN1, PPP2R5A, ASH1L, ADIPOQ, NR3C1, ST6GAL1
Column: mmc1.xlsx-ST_6-Unnamed_170
Caption: Multimedia component 1

Genes (62): TAB2, MAGI2, PRKD1, CAB39, ACSL1, RNGTT, RCOR1, MAP2K1, GIGYF2, SMG1, EHMT1, KHDRBS1, CTSB, ATXN2, GRB2, SEMA6A, SETX, WWTR1, ADAMTS12, DIP2A, SYK, NEMF, ASH1L, BCL2, ITCH, EDA, SPRED1, BRCA2, TSPAN5, ARID1A, NRIP1, BMP2K, PRKAR2B, ACAP2, JARID2, FRMD5, UBE2D3, MTDH, LIMA1, RAP1A, AGFG1, CHL1, PIK3R5, USP25, WAC, SOS2, HNRNPH1, EHBP1, KDM2A, CIT, SAMHD1, ASPM, MAPK14, ADRA1A, ACSS2, RALGAPA2, PHACTR4, BRCA1, RB1, SNX2, PRICKLE2, HIF1A
Column: mmc1.xlsx-ST_6-Unnamed_171
Caption: Multimedia component 1

Genes (64): KDM2A, RIN3, ATAD2, AGTPBP1, RCOR1, EMB, KDM3B, SOS2, JAK2, RNF13, HNRNPU, ARID2, VAV3, HERC1, PREX1, UVRAG, MAPK1, MAP3K2, PUM1, XRCC5, HTT, BRCA2, SP3, PDE3B, C2CD5, MARK3, TBXAS1, POU2F1, SMAD1, KIRREL3, ASPM, DISC1, HP1BP3, PSMA1, LIMS1, ACVR1C, ROR2, LARP4B, ROCK1, CBL, IL18R1, ADIPOQ, ACTR2, ANGPTL4, BCL6, IL1RAPL2, SPPL3, RASGRP3, EIF4G3, PCOLCE2, DNAJC5, PHIP, NIPBL, ECE1, TAF15, SYK, ESR1, MAST2, RB1, SLC11A1, SETX, CLASP1, ACSS2, BCL2
Column: mmc1.xlsx-ST_6-Unnamed_172
Caption: Multimedia component 1

Genes (66): ADIPOR2, KIRREL3, RNF111, JARID2, CCDC88A, SH2B3, POLQ, ZNF521, ZEB2, RNF38, PDE3B, SRGAP2, ATAD5, TAOK1, CAB39, MAPK14, KHDRBS1, SP3, MAGI2, SPPL3, PRKD1, RELN, RCSD1, PSEN1, ZSWIM6, RRAS2, ZBTB20, STOX2, BRIP1, RNF13, HTT, DOCK2, PLXNA4, SIK3, ADAMTS12, ADIPOQ, RPS6KC1, NSD1, COL4A1, SPG11, ALOX5, AGFG1, ELF2, ASH1L, CMIP, ASPH, MAP3K3, IFI16, PIK3R5, BCL6, PPP3R1, LCOR, MID1, HNRNPA2B1, PTPRF, FABP4, KIT, NCAPG2, LEPR, KDM3B, ACVR1C, NRXN1, EPB41L3, DNM2, RNF213, ROCK1
Column: mmc1.xlsx-ST_6-Unnamed_173
Caption: Multimedia component 1

Genes (61): SOD2, PREX1, ASPM, STIM1, PIK3C2A, BRWD1, AGTPBP1, SLA, ARHGAP15, RHOJ, NCAM2, PPARG, DOCK8, LCORL, PTK2B, MAP3K8, BCL2, BNIP3L, RSRC1, TSPAN5, IFI16, KDM6A, FER, RNF38, ZBTB20, SH2B3, STX3, ATF6, ROR2, ADRA1A, HTT, F13A1, CNOT1, CAMK1D, ROCK2, RNF213, KDM2A, ADIPOQ, NFE2L2, IKBKB, LARP4B, MNAT1, NSMCE2, ROCK1, ZFP36L1, NRXN3, MAST2, EZH2, CCM2, ANKRD11, SPPL3, TAOK3, SRGAP2, ABCA1, PTPRS, EPC2, FERMT2, NFATC3, COL4A2, PRIM2, RIN3
Column: mmc1.xlsx-ST_6-Unnamed_174
Caption: Multimedia component 1

Genes (63): ANLN, NIPBL, PTGER3, NRXN1, RREB1, NUS1, PSEN1, PHACTR1, FARP1, STAT3, PRKDC, DYRK1A, VAV3, RNF115, SRPK2, ATM, RNGTT, ZNF148, IFI16, IQGAP1, DAAM1, BCL6, IKBKB, CNTRL, KDM3B, SUZ12, CYRIB, BUB1B, AKAP10, KIT, RASA1, LDLRAD4, SAMSN1, CBFB, ATAD5, MAPK1, TBL1XR1, ATF7IP, LCOR, MTMR3, SLC11A1, RTN4, ROCK1, FERMT2, ARID5B, CDK5RAP2, RPS6KA3, ADRA1A, ATP2B1, ADIPOR2, ACAP2, KHDRBS1, BCL2, NCAPG2, EGFR, PRKCA, HECTD1, WWC1, PTPN2, ABCA1, EXOC4, PSMA1, RPS6KA2
Column: mmc1.xlsx-ST_6-Unnamed_175
Caption: Multimedia component 1

Genes (65): RSRC1, FHL1, SNX9, PTPRS, AP3B1, RHOBTB3, ATXN1, CIT, TCF12, SMC5, BCL2, PTK2B, ATF6, EYA2, PABPC1, FNIP1, C2CD5, HOOK2, EZH2, HIF1A, STRN3, KLHL2, PUM2, STAB1, NUS1, TAB2, CBL, PXDN, NFATC3, SGK3, SEMA3A, ROCK1, LRRK2, ATP2B1, MAPK14, SIK3, LCORL, PRKD1, ACTR2, SAMHD1, SMYD3, CGNL1, NRXN3, ASPH, ALOX5, EHMT1, SMG6, ANO6, CCNH, PRRC2C, IRAK3, STARD13, ZNF292, CR1, PSEN1, IQGAP1, KDM6A, MYCBP2, ATR, ZNF521, MAN1A1, SOS2, WWC1, IKBKB, SCAPER
Column: mmc1.xlsx-ST_6-Unnamed_176
Caption: Multimedia component 1

Genes (64): IGF1, CAMK1D, ELF2, ATR, B2M, PLXNA4, ADAMTSL1, TAB2, KHDRBS1, PTK2B, SEMA3D, CRLS1, RAB7A, EGFR, SGMS1, ZNF536, SAMHD1, AOAH, ROR2, MERTK, ROCK2, UBE2K, RNF111, CLEC7A, ANLN, MAPK8, SH2B3, ZNF33A, BIRC6, ELMOD3, LSM14A, ATP2B1, SP3, STAT3, ARID5B, IRAK3, AGFG1, TAOK1, IL1R1, GABRE, GIGYF2, CCDC88A, CCNH, ITCH, SOS1, LARP4B, PTPN2, CREBBP, APOLD1, WWTR1, BCKDHB, RPS6KC1, NIPBL, FER, STIM1, LDLRAD4, PSEN1, FAF1, SMG1, FERMT2, PAFAH1B1, PAK2, IQGAP1, AKAP10
Column: mmc1.xlsx-ST_6-Unnamed_177
Caption: Multimedia component 1

Genes (64): ROCK2, SOD2, TAOK3, ESR1, TAF15, MAP2K1, SRPK2, ELOVL5, SPON1, CNOT1, EZH2, KIT, PARP14, CUL3, SLC11A1, IL6ST, IRAK3, ARHGAP11B, USP9X, KLHL2, SH3PXD2B, FOXO1, ITCH, ARHGAP15, LRRK2, JAK2, SPPL3, PUM2, TAOK1, RTN4, PTK2B, CAPZA1, ATR, MAPKAP1, AGTPBP1, ALOX5, ASPH, RSRC1, NUS1, SEMA6A, HECTD1, BRCA1, PAK2, ACER3, BCL2, CDC27, PPARG, AP3B1, MGAT5, NFE2L2, SETX, SH2B3, IRS2, RAP1A, BACH1, ZNF407, CRLS1, ECE1, BCL11B, LDLRAD4, GRB2, FANCI, PTPN2, HIF1A
Column: mmc1.xlsx-ST_6-Unnamed_178
Caption: Multimedia component 1

Genes (64): ELOVL5, TAOK3, ITSN1, DIP2A, STAB1, ITCH, BARD1, EXT1, ATM, TAOK1, TBC1D5, LRRK2, BCL2, USP15, GHR, KYNU, HERC1, JAK2, WAC, SAMSN1, CAT, MAST2, MAP3K2, KIT, ALOX5, AP3B1, PELI1, SORT1, FAM111A, MRC1, SSH2, ACTN1, ARHGAP18, SMAD1, TANK, SH2B3, CDK19, SIPA1L3, BRCA2, RB1, PUM2, FBXL5, APOLD1, NFKB1, SOS1, LDB2, LSM14A, PAFAH1B1, EGFR, FABP4, RAB7A, HNRNPU, SIK2, ATRN, EYA2, CAPZB, COLEC12, CCND3, ZNF609, JARID2, PBX3, IGF1, SMC5, PTPRF
Column: mmc1.xlsx-ST_6-Unnamed_179
Caption: Multimedia component 1

Genes (62): MS4A6A, NFKBIZ, SMG1, XRCC5, PCM1, CD247, PTPRS, EYA2, RAB10, LSM14A, STX8, ITLN1, HERC4, STX3, ATXN1, MAP2K1, CR1, CDK5RAP2, APBB1IP, ANKRD11, MAPK1, SLC11A1, FAM13A, ADAMTSL1, SOS2, LEPR, BAZ1A, ARID1A, RAP1A, FNIP1, KHDRBS1, SGK3, RNF13, SOX5, STIM1, TAOK3, PAK2, MELK, FABP4, IFI16, JAK2, BRIP1, TCF7L2, BCAS3, DNM2, STOX2, SOS1, LDB2, ARHGAP11B, SLC1A3, SLA, IQSEC1, LIMA1, BIRC6, BNIP3L, JARID2, COL4A1, CBL, USP9X, HAS1, PHIP, LARP4B
Column: mmc1.xlsx-ST_6-Unnamed_180
Caption: Multimedia component 1

Genes (61): PHACTR4, ZFP36L1, PIK3C2A, PHKB, MAGI2, MVB12B, MAP3K2, BRCA1, COL4A2, UBR5, CDH11, LDLRAD4, MCU, FABP4, RB1, MAN2A1, SORT1, TCF7L2, ZEB2, OSMR, SNX6, BUB1B, CAT, ARHGAP18, RNF213, RASA1, LIMS1, TSPAN5, BIRC6, JARID2, FERMT2, FOXK2, CUX1, HIP1, TBL1XR1, WAC, SH2B3, KDM2A, CREBBP, VMP1, PBX3, ANLN, SNX13, CDC42SE2, ARID2, B2M, TAF15, SP3, IGF1, SOX5, TAOK1, MSR1, HIF1A, IRS2, MAPK14, ARHGAP11B, IQGAP1, DOCK11, RAB7A, CCDC88A, CELF1
Column: mmc1.xlsx-ST_6-Unnamed_181
Caption: Multimedia component 1

Genes (61): YAP1, EGFR, DYM, KDM2A, GHR, AFG2A, AP3B1, HNRNPU, SPPL3, CRLS1, XRCC5, ASH1L, RB1, MAPK8, BRCA2, MANBA, WWTR1, RNF13, FERMT2, IRS2, CCM2, LRRK2, ZFAND6, LONP2, BRCA1, SNX6, KCNIP2, SOS1, NCAPG2, ARHGAP18, PIAS1, PRKD1, TAOK3, SLC11A1, RHOBTB3, PIK3C2A, CTBP2, CHST11, IRAK3, CHSY1, ARID2, BCAS3, CIT, TCF7L2, VAV3, PCM1, C2CD5, ZFP36L1, KDM3B, TAOK1, BCL11B, TCF12, MTSS1, USP25, FUS, PPP1R12A, SRSF4, ROCK1, NFE2L2, MAPK1, COL4A1
Column: mmc1.xlsx-ST_6-Unnamed_182
Caption: Multimedia component 1

Genes (61): GHR, DYRK1A, TBC1D5, LGR4, BRIP1, ST6GAL1, MAPK14, ARID1A, LAMA4, SOX5, CADM1, RNF213, ECE1, ROR2, PHACTR4, TTC7A, ZFHX3, SRPK2, ESR1, PIK3R5, UVRAG, APOLD1, YAP1, MAPKAP1, BRCA2, CCND3, SOS2, PREX1, RBL1, CDC27, NEMF, ZEB2, ZFP36L1, KHDRBS1, GATAD2B, ZNF521, NFKB1, RREB1, UBE2K, CAB39, GRIP1, SPG11, COL4A2, MYO5A, LPL, ZNF148, IL1R1, LSM14A, ITCH, CTDSPL2, ASH1L, ASPM, ROCK2, MAP2K1, STIM1, SMC5, MYH11, SAMHD1, CLEC2D, IGF1, CKAP5
Column: mmc1.xlsx-ST_6-Unnamed_183
Caption: Multimedia component 1

Genes (61): HIF1A, SPPL3, MLLT10, NAIP, USP9X, SLIT3, PRKDC, RCOR1, MAP2K1, CBL, BCAS3, SPTLC2, UBE2K, CD247, RTN4, SETX, EDA, C2CD5, ASPM, IRS2, ZNF207, LYVE1, LARP4B, ROCK1, DOCK10, ARHGAP11B, PIAS1, NRXN1, MAPK8, FABP4, CUL3, STRN3, PKN2, SIK3, MAGI2, LIMS1, SMG1, SSH2, GIGYF2, IGF1, ARID2, AOAH, MDFIC, IQSEC1, ACSL1, NIPBL, EXT1, KNTC1, JAK2, UBAC2, ZNF292, SGMS1, ESR1, TANK, LPL, CLASP1, ATAD5, BRWD1, CDK5RAP2, MAP3K2, PRKD1
Column: mmc1.xlsx-ST_6-Unnamed_184
Caption: Multimedia component 1

Genes (59): USP3, MEST, SAMHD1, HERC1, RNF213, STX8, LNPEP, ARHGAP15, MDFIC, PDGFC, UBR2, ATF6, LARP4B, CELF1, SLC11A1, ROR2, SH2B3, FERMT2, IL6ST, CCDC88A, SNX6, WAC, MAPKAP1, UBE2K, LSAMP, ST3GAL3, LCOR, ETS1, JARID2, ADAM12, ACVR1C, FER, FABP4, CAB39, ARID1A, CLEC7A, NFE2L2, IRS2, EHMT1, MAN2A1, ZNF33A, NCAPG2, PRRC2B, ASH1L, SNX9, NSD1, HIP1, SRGAP2, LIPE, GRB2, STAT3, CAMK1D, DEK, PREX1, ATP2B1, PPP3R1, MAP3K3, PRKCA, CD96
Column: mmc1.xlsx-ST_6-Unnamed_185
Caption: Multimedia component 1

Genes (64): STARD13, HERC1, ATM, STK38L, MANBA, CENPK, ARID2, STIM1, XRCC5, PPP1R12A, HNRNPA2B1, DENND1A, ATP2B1, LCOR, ATP9B, FOXO1, CCM2, ITIH5, FERMT2, EMB, PRRC2C, KIT, ADAMTS12, WWC1, UBR5, PRKDC, SPPL3, KDM6A, MEST, MAPK10, ADIPOQ, NSF, LCORL, MLLT10, MAP3K8, CDC42SE2, CNOT1, STRN3, PPP6R2, MAGI2, PHACTR1, ROCK1, CAPZB, RPS6KA3, TAB2, ZNF407, ZNF536, SIPA1L3, RCAN2, MAPK1, LIPE, USP9X, ST6GAL1, SUMF1, SP3, SGMS1, MID1, CAMK1D, FNBP1, NCOR2, USP15, RAB31, ASPM, LPL
Column: mmc1.xlsx-ST_6-Unnamed_186
Caption: Multimedia component 1

Genes (58): LDLRAD4, CR1, CDK5RAP2, LPL, STAT3, SMYD3, LRRK2, FYN, NSMCE2, SRPK2, VMP1, MYCBP2, NCAPG2, USP3, ADRA1A, GHR, HNRNPA2B1, MON2, RCAN2, YAP1, ADIPOQ, ATR, ATAD5, TAB2, ITSN1, MTHFD1L, SUZ12, RTN3, MAPK14, RGS6, BMP2K, ZEB2, RBPJ, CENPP, SLA, MAPK10, MAPK1, MDFIC, PPP6R3, ZNF609, UBAC2, SH2B3, PSEN1, CBFB, CHST11, DENND4C, ASH1L, ATXN1, UVRAG, PRRC2B, WWOX, FOXO1, SPPL3, MAP2K1, NFATC3, HTT, EPB41L3, PRKD1
Column: mmc1.xlsx-ST_6-Unnamed_187
Caption: Multimedia component 1

Genes (59): RGL1, KIT, PRKDC, PRRC2C, ADIPOQ, EGFR, RGS6, IGF1, ZFP36L1, CBL, YAP1, VPS13C, MAN2A1, CIT, CHSY1, CLEC2D, NFIC, SCLT1, IFI16, PTBP3, IKZF1, LRRK2, HPGDS, LGR4, TACC3, PLIN5, SIPA1L3, MTDH, MAPK8, IL1RAPL2, ROR2, GHR, CEP152, MAPK14, TAB2, MAP3K2, MAPK10, B2M, ATF6, NFE2L2, CREBBP, SPTLC2, DGKD, ATRN, HNRNPH1, NCOR2, SNX13, ADIPOR2, NUS1, TAOK1, MLXIPL, MYCBP2, SSH2, ASPM, CRIM1, AGBL4, EXOC4, UBE2K, BCAS3
Column: mmc1.xlsx-ST_6-Unnamed_188
Caption: Multimedia component 1

Genes (59): SLA, ZNF148, MLXIPL, TAOK1, CEP192, NRIP1, SDCCAG8, SNX6, PLXNA4, ADRA1A, AVL9, ANGPTL4, IGF1, IKBKB, NIPBL, SRPK2, HIP1, TAOK3, CTBP2, PHACTR1, IL18R1, ARID5B, ATAD5, PSEN1, MAPKAP1, NFATC3, HIF1A, PABPC1, ST3GAL3, MAP2K1, ZNF207, IL1RAPL2, TBC1D1, RNF149, BCL11B, IRS2, CLEC7A, IQGAP2, CCDC88A, RRAS2, DOCK10, CCDC14, USP15, HP1BP3, MNAT1, PTK2B, DNM2, MAP3K3, VSIG4, NRXN1, BIRC6, ATP2B1, TBL1XR1, EZH2, LIMS1, IL6ST, CUX1, MAPK8, LSM14A
Column: mmc1.xlsx-ST_6-Unnamed_189
Caption: Multimedia component 1

Genes (61): CCND3, USP9X, MAP3K8, TBL1XR1, LGR4, ATR, ZNF292, PRKD1, IQGAP1, KIT, HIP1, NRXN1, ATF6, SNX13, STRN3, PTPN2, MAP3K3, MTMR3, CNOT1, MBNL1, CDC27, MAP2K1, BARD1, SUMF1, DOCK11, CCDC88A, PNPLA2, NFIC, PPARG, LEPR, OSBPL1A, PPP1R12A, EGFR, IRS2, TAOK3, TCF12, MCU, MNAT1, PAK2, PTK2B, HTT, SETX, WAC, SOD2, ASPH, BRCA1, FARP1, ABHD5, MAPKAP1, SOS2, ARID5B, SIPA1L1, CEP350, PRKCA, NSD1, HNRNPU, ETS1, ARIH1, PTBP3, MVB12B, CTDSPL2
Column: mmc1.xlsx-ST_6-Unnamed_190
Caption: Multimedia component 1

Genes (59): CHD1, DOCK8, PPP2R1B, SH3PXD2B, IRAK3, TAB2, PIP4K2A, PPARG, FNIP1, SNX6, BACH1, STAT3, TBL1XR1, MAST2, COLEC12, NCOR1, MAPK1, BMP2K, NSF, MAP3K3, ZFHX3, SUZ12, ASPH, MAP3K2, RAB10, MYO9B, CUL3, PARP14, ABHD5, SPPL3, PTK2B, FER, UBAC2, ITLN1, SPRED1, CDK19, BCL2, WWTR1, PLIN5, XRCC5, MYCBP2, CUX1, MTMR3, VPS13C, TTC7A, IFI16, BRCA2, PTPN2, CD247, FNBP1, RBFOX1, NIPBL, ZNF33A, LGR4, GRIP1, ACACB, ATP2B1, LIMS1, CCM2
Column: mmc1.xlsx-ST_6-Unnamed_191
Caption: Multimedia component 1

Genes (58): TAB2, MAP3K3, CR1, BCL2, CHD2, ABHD5, RAP1A, PNPLA2, IKBKB, PELI1, ATF7, MAGI2, FER, C2CD5, NCAPG2, XRCC5, LONP2, BARD1, PRICKLE2, MAPK14, DEK, ACACA, DYRK1A, PPP2R5C, CDK5RAP2, PUM2, PTPN2, ITCH, SRGAP2, TAF15, CD96, PARVA, LIMS1, UBE2K, NSD1, HIF1A, SIPA1L3, EGFR, GIGYF2, ZFP36L1, PABPC1, SOS2, FYN, BCL6, TTLL5, ZNF407, SYK, PFKFB3, BRIP1, ROR2, ATR, MAPK1, ACSL1, PPP2R5A, WWC1, IL18R1, MELK, NCOR1
Column: mmc1.xlsx-ST_6-Unnamed_192
Caption: Multimedia component 1

Genes (56): DGKD, CAB39, ACTN1, TAOK1, CREBBP, ACSL1, XRN1, PRKCB, STRN3, BIRC6, MAPK1, LPL, PCOLCE2, CIT, PPARG, MMS22L, XRCC5, PSMA1, MAPK14, GRB2, ZNF609, RB1, CDC42SE2, ACACB, HIF1A, CELF1, RAB10, NFE2L2, SPPL3, IQGAP1, MAPK8, PAK2, MAPKAP1, JAK2, UBE2D2, NCOR2, TBXAS1, BCL6, PHIP, USP15, PFKFB3, ACVR1C, KIT, BCL2, EDA, IKZF1, CAT, ATRN, ZNF148, PTGER3, BRWD1, RAB7A, SMC4, RPS6KA3, HNRNPU, NSF
Column: mmc1.xlsx-ST_6-Unnamed_193
Caption: Multimedia component 1

Genes (56): TAB2, ADAMTSL1, MAPK14, BCAS3, ZFP36L1, PRKCH, ACVR1C, ZBTB20, IL1R1, UBE2K, CHST11, CAMK1D, EZH2, CEP152, HERC1, ACO1, BRCA1, MAPK8, PPP2R5A, COL4A1, IQGAP2, BARD1, SMYD3, CIT, CKAP5, NFKB1, SMC5, SRGAP2, MAGI2, USP9X, ZEB2, PLIN5, ADIPOQ, MVB12B, ESR1, ROCK2, PHKB, BCL6, STXBP5, SOD2, PPARG, PARP14, PPP2R1B, PTPRF, DIP2A, PABPC1, RBL1, RAP1A, IRAK3, MLXIPL, MELK, MAPKAP1, PAFAH1B1, JARID2, CTBP2, TAOK3
Column: mmc1.xlsx-ST_6-Unnamed_194
Caption: Multimedia component 1

Genes (55): ZNF148, CLEC2D, ECE1, CHD2, PPP2R1B, CTDSPL2, ACSL1, STRN3, BIRC6, SMG1, WAC, PTPRC, MTDH, PIAS1, NCAPG2, PLXNA4, CLASP1, KDM2A, PPP2R5A, TAOK1, PBX3, MBNL1, ADRA1A, FAM13A, RAB2A, CAPZB, CBL, IFI16, HIP1, RCOR1, PAK2, MAST2, CUX1, RB1, COL4A2, STAT3, CTIF, ADAMTS12, ABCA1, PXDN, MAPKAP1, NFE2L2, CKAP5, ZFAND6, PRKD1, TBL1XR1, RTN4, EGFR, BRCA2, UBE2R2, MAPK8, FAF1, ADIPOQ, ITCH, DNM2
Column: mmc1.xlsx-ST_6-Unnamed_195
Caption: Multimedia component 1

Genes (58): NCOR1, ROCK1, ELL2, MELK, PPARG, CIT, EGFR, PARP14, CCDC14, DAAM1, ACVR1C, BRCA1, MAPKAP1, ACAP2, ADIPOQ, GFPT2, PDS5A, TTLL5, NFATC3, ZFP36L1, FAM13B, KHDRBS1, ZNF609, RABGEF1, UBE3C, ADRA1A, ZEB2, PIK3R5, PPP2R5A, RASA1, RCOR1, PPP1R12A, TAOK3, CLASP1, NEMF, DOCK11, TCF7L2, CLEC7A, RBL1, NCAPG2, DOCK10, FERMT2, SKAP1, SPECC1L, BRIP1, IKBKB, TAB2, JAK2, CBFB, EXT1, TCF12, NFKB1, PRKAR2B, ADAMTSL1, ANGPTL4, PIP4K2A, CUL3, ROR2
Column: mmc1.xlsx-ST_6-Unnamed_196
Caption: Multimedia component 1

Genes (59): RNF13, ZFAND6, AGBL4, MVB12B, ADH1B, ACTR2, PELI1, RNF111, PPP2R5C, MYH11, BRCA2, HAS1, FOXO1, CBL, RREB1, ETS1, MLLT10, JARID2, UBE2D2, ROCK2, RPS6KA3, BUB1B, CLASP1, PPP2R1B, CLTC, NFIC, PBX3, DEK, CLEC7A, NIPBL, ARID5B, ESR1, FCGR2A, ZFHX3, ADIPOR2, LDB2, CCDC88A, USP15, DHRS3, NR3C1, UBE2K, PKN2, PDE4B, GRIP1, NCOR2, SMCHD1, TBL1XR1, BCAS3, PRKAR2B, NFKBIZ, CDH11, KNTC1, UBR5, PTPRF, TAOK1, IQGAP1, RCOR1, SPG11, DOCK8
Column: mmc1.xlsx-ST_6-Unnamed_197
Caption: Multimedia component 1

Genes (55): ARID5B, HIF1A, CCDC14, USP3, CRIM1, PRKCB, SLIT3, ROCK1, PDS5A, KDM2A, SRGAP2, NUS1, SCLT1, NFATC3, ESR1, UBE2K, PTPRF, FGD4, EYA2, PPP1R12A, STAT3, YAP1, UBAC2, TAOK3, RTN4, PELI1, DYRK1A, GHR, PPP3R1, LARP4B, C2CD5, DENND1A, IRAK3, PTPRS, NIPBL, CD163L1, PRKD1, PHC3, STAT4, HIP1, AGBL4, FNBP1, BRIP1, MCU, NRIP1, RNF213, USP9X, ASPH, CLEC7A, CNOT1, PPP2R5A, AKAP10, ACSL1, NCAPG2, ADIPOQ
Column: mmc1.xlsx-ST_6-Unnamed_198
Caption: Multimedia component 1

Genes (61): RREB1, HNRNPC, PHIP, CMIP, PELI1, USP32, ACVR1C, PCOLCE2, PHACTR4, NCOR2, IGF1, NFIC, SDCCAG8, PIK3C2A, PARVA, DENND4C, ROCK2, SIL1, ARIH1, UBE2R2, CNTLN, PRKCH, ALOX5, ZFHX3, BCL2, ECE1, RNF38, ANK3, ATG7, CAB39, NEMF, CRIM1, FERMT2, CCDC88A, RBFOX1, WAC, NSD1, KDM3B, TBL1XR1, FNIP1, LCOR, SIK2, ITCH, PAFAH1B1, ROR2, UBE2K, SLIT3, PPP6R2, SRPK2, FYN, CAMK1D, CR1, ADIPOR2, CDK5RAP2, EYA2, RGS6, PRKAR2B, EDA, PTPRS, ANGPTL4, HNRNPU
Column: mmc1.xlsx-ST_6-Unnamed_199
Caption: Multimedia component 1

Genes (59): BCL6, STAT3, CTSB, CREBBP, SIK2, CCM2, KDM6A, UBAC2, NIPBL, SSH2, CNTRL, FERMT2, SCLT1, CBFB, PCOLCE2, SNX9, USP9X, NSF, PHIP, ACACB, PAK2, USP15, PDE3B, ANO6, PPP6R3, EXT1, DGKD, ASTN2, PTPRC, XRCC5, PHC3, ZFHX3, ROR2, ROCK2, CEP128, SLIT3, SETX, ANKHD1, CAMK1D, SORT1, PIAS1, NFATC3, GIGYF2, IKZF1, ADIPOQ, FOXO1, HNRNPU, ADRA1A, ELF2, UBE3C, IQSEC1, RNGTT, ASPH, RABGEF1, IL1R1, LDLRAD4, JAK2, CNOT1, IL6ST
Column: mmc1.xlsx-ST_6-Unnamed_200
Caption: Multimedia component 1

Genes (55): NSD1, CDK5RAP2, PPARG, CEP192, NFIC, FHL1, DNAJC5, RASA1, KHDRBS1, HSPG2, CAT, ZEB2, UBE2K, CNTRL, CTBP2, PHIP, ADRA1A, LEPR, LRRK2, DIP2B, ANGPTL4, GHR, SNX9, SORT1, SDCCAG8, NSMCE2, GIT2, PBX3, SOS1, USP15, BCL2, ACACA, ROCK1, MAGI2, SKAP1, EPC2, RPS6KA3, ADAMTS12, FRMD4A, IQGAP2, USP9X, COA1, PIK3R5, ITSN1, JARID2, PRKDC, SIK2, ATF7, CBL, PDE3B, AP3B1, WAC, WWC1, SH2B3, STAG1
Column: mmc1.xlsx-ST_6-Unnamed_201
Caption: Multimedia component 1

Genes (56): XRCC5, ACACB, NSF, CALCRL, DNM2, CELF1, NFE2L2, PLXNA4, SNX9, STX7, ADIPOQ, POLQ, LIMS1, RPS6KC1, GTF2I, SH3PXD2B, SETX, USP15, LSM14A, MBNL1, WWTR1, NUS1, LARP4B, BCL2, FRMD5, CCDC88A, CEP350, GHR, CTDSPL2, PCM1, SMCHD1, SOD2, DISC1, TCF7L2, CCNH, IL6ST, NIPBL, APBB1IP, EZH2, KDM6A, CPQ, SOS1, PIAS1, ROCK2, AGBL4, ANO6, ZFP36L1, PSEN1, CCDC14, GRB2, PRKAR2B, WAC, USP3, BCL6, PABPC1, COLEC12
Column: mmc1.xlsx-ST_6-Unnamed_202
Caption: Multimedia component 1

Genes (56): STK38L, ARHGAP11B, BNIP3L, MAPK10, PIK3R5, FAF1, POU2F1, ADRA1A, HTT, PHACTR4, LRRK2, STX8, PTK2B, SH2B3, DOCK2, NFKB1, NKAIN3, CEP152, STAT3, PSMA1, CR1, PPP1R12A, BCL6, PABPC1, ZEB2, LDB2, NSMCE2, PIP4K2A, PREX1, ELMOD3, MAP2K1, PAFAH1B1, SIPA1L3, UBR5, CCDC88A, SOS1, USP9X, CUL3, CKAP5, PRKD1, USP32, ACO1, ZNF148, STAT4, DOCK11, PPARG, CHSY1, SNX9, ARID5B, RSRC1, CCM2, GTF2I, NSD1, ASPH, HECTD1, LCOR
Column: mmc1.xlsx-ST_6-Unnamed_203
Caption: Multimedia component 1

Genes (54): LCORL, WWC1, ATP9A, USP9X, POLQ, ECE1, NSF, STK38L, ARHGAP18, SUZ12, CLASP1, CREBBP, ARIH1, ZFAND6, IGF1, PXDN, CDK19, LEPR, ESR1, MDFIC, YAP1, ATG7, MAP3K3, WAC, OSMR, TBCK, IFI16, SORT1, PAK2, PSMA1, FANCI, CCM2, NRXN1, RASSF8, CHD2, PPP3R1, PTPN2, ANO6, DOCK8, ETV6, SLA, PPP2R5C, ACSL1, DEK, BCL2, HECTD1, MAN2A1, NUS1, SAMSN1, BNIP3L, SH3PXD2B, CAT, ZNF292, PRKDC
Column: mmc1.xlsx-ST_6-Unnamed_204
Caption: Multimedia component 1

Genes (53): ARID1A, PPP6R2, PRKCB, IKBKB, PRKD1, TBCK, ESR1, SGK3, SND1, CIT, RNF111, ZNF33A, WAC, NRXN3, CTSB, ACVR1C, BCL2, SOS1, PUM2, SIPA1L3, PSEN1, MAP2K1, CTIF, ARID5B, DYRK1A, IL1RAPL2, MID1, PABPC1, PXDN, CUL3, FABP4, BCL6, POU2F1, MAPK1, CTBP2, LGR4, LDLRAD4, TACC3, ANK3, HIP1, UGP2, ASPH, PARP14, DGKD, ROR2, CDK5RAP2, HSPG2, FBXL5, ZEB2, CYRIB, PREX1, ZBTB7C, CLEC7A
Column: mmc1.xlsx-ST_6-Unnamed_205
Caption: Multimedia component 1

Genes (57): SOS2, MDFIC, FAM13A, DIP2B, LIMS1, ROCK2, PAFAH1B1, UGP2, BCL6, PDS5A, CRIM1, PBRM1, PTK2B, BCL2, FCHSD2, CUL3, ELL2, SH2B3, EYA2, RNF111, MTDH, LRRK2, FNIP1, MAPK14, ADAMTS12, PRKCH, SOD2, SLA, CIT, EDA, CAT, RGS6, MAP3K3, XRCC5, TAOK1, PRKCA, PAK2, PRKDC, ATF7, CLASP1, ZFAND6, CELF1, DIP2A, RPS6KA3, NRXN1, TANK, ADIPOQ, IL6ST, UVRAG, CLTC, ZNF407, PPP3R1, ASTN2, ARID2, RAB7A, PPP6R3, INPP4A
Column: mmc1.xlsx-ST_6-Unnamed_206
Caption: Multimedia component 1

Genes (56): PRRC2C, FABP4, HIP1, BCL6, DEK, SLIT3, CGNL1, LEPR, STAT3, CLEC7A, EXOC4, ROCK2, PRKCA, PDS5B, BNIP3L, FRMD4A, PTPRC, PAK2, PRIM2, FMN1, MLXIPL, UVRAG, SLC11A1, ADRA1A, TBCK, SND1, BCL2, DISC1, CIT, ZNF609, DNM2, STARD13, ADK, PARP14, ASH1L, ADIPOQ, TBL1XR1, ELOVL5, SIK2, MAPK8, NCOR1, LSM14A, FERMT2, MAPK1, SP3, PPP6R2, PPP1R12A, CNTLN, DHRS3, RAP1A, FOXK2, PTPN2, MED13, PCM1, IQGAP1, HSPG2
Column: mmc1.xlsx-ST_6-Unnamed_207
Caption: Multimedia component 1

Genes (54): PIK3C2A, CAT, MAPKAP1, CRIM1, NRXN1, MAP2K1, PBX3, RGS6, PARP14, DOCK2, BCL6, SNX2, ACSL1, IL6ST, CNOT1, PPP6R3, AGBL4, ADK, MLXIPL, PDE4B, COLEC12, CCNH, SMC5, SKAP1, IRAK3, PDE3B, ESR1, UBE2D3, FUS, BCAS3, MERTK, CLASP1, UVRAG, DGKD, MTDH, EZH2, RTN4, ACVR1C, ADIPOR2, CLTC, TTC17, FERMT2, SLC1A3, PUM2, FHL1, RB1, MAPK14, AFG2A, PSEN1, PELI1, ASPM, PRKDC, BMP2K, DOCK11
Column: mmc1.xlsx-ST_6-Unnamed_208
Caption: Multimedia component 1

Genes (54): ADAMTS12, SMCHD1, SIK2, MYCBP2, WWTR1, HIP1, ADRA1A, COLEC12, SOS2, ATAD5, PTBP2, ETV6, ITCH, MCU, PDS5A, EYA2, DOCK8, ACVR1C, WWOX, FOXO1, MAPKAP1, PHIP, RAB7A, XKR4, SPG11, MAP3K2, FER, MGAT5, APPBP2, SORT1, NCAPG2, CLEC7A, GIGYF2, PDE4B, PRIM2, GHR, PPARG, CMIP, SLIT3, SMG1, CR1, DIAPH3, RCOR1, NRXN1, FAF1, CTIF, MNAT1, PSEN1, PRKCA, ASAP2, DECR1, DYM, COL4A1, TTLL5
Column: mmc1.xlsx-ST_6-Unnamed_209
Caption: Multimedia component 1

Genes (54): KIT, DAAM1, ACVR1C, ANO6, PALMD, NCOR2, CLTC, PRKAR2B, MS4A6A, PTBP2, ELL2, PTBP3, SP3, SOS1, CTBP2, FAM13A, ST6GAL1, SMYD3, CALCRL, RNF13, BMP2K, CNOT1, ATF6, PHKB, MAP3K3, MTDH, SNX6, CR1, GTF2I, PPP1R12A, FERMT2, ARIH1, GRB2, NRXN1, RAP1A, TUBGCP3, DIP2A, SRGAP2, DHRS3, CYRIB, ADIPOQ, SMG6, MELK, PELI1, JAK2, FAM13B, PRKCA, IGF1, STAT4, DYRK1A, IL18R1, SLC1A3, PRKDC, PDS5B
Column: mmc1.xlsx-ST_6-Unnamed_210
Caption: Multimedia component 1

Genes (53): PARVA, PHIP, IQSEC1, MYCBP2, ASPH, ADRA1A, CMIP, PSMA1, MAPK1, ESR1, FERMT2, IGF1, FCHSD2, NCAPG2, SRPK2, ATG7, PELI1, CTDSPL2, EDA, MCTP2, KDM6A, PSEN1, PTBP3, SORT1, DNAJC13, FOXO1, RB1, MSR1, BMP2K, ATP2B1, SPPL3, ARID5B, FARP1, ADAMTS12, STX3, PIAS1, CDK15, RNF213, KIT, STARD13, ZFHX3, CRIM1, NFATC3, SOX5, PHC3, CREBBP, USP3, WWTR1, CNTRL, PTK2B, HNRNPA2B1, AFG2A, DHRS3
Column: mmc1.xlsx-ST_6-Unnamed_211
Caption: Multimedia component 1

Genes (52): PTPN2, EXT1, PIK3R5, TANK, BMP2K, GHR, PDE3B, CTBP2, ESR1, EHMT1, CDK15, ADIPOQ, VMP1, MAML3, PHKB, SUZ12, STXBP5, FER, NFATC3, STX3, LGR4, DNM2, CPQ, FCGR2A, ASPH, PHACTR4, ABHD5, RNF38, NFIC, RIN3, PUM1, MTSS1, SRPK2, SPG11, IRS2, FOXO1, EYA2, HTT, CNOT1, SOS1, BCL2, MAPK14, PHIP, ATR, CUL3, FMN1, NR3C1, PTBP2, ATP8B4, KHDRBS1, AGBL4, PTK2B
Column: mmc1.xlsx-ST_6-Unnamed_212
Caption: Multimedia component 1

Genes (51): GTF2I, PHC3, PKN2, CR1, APPBP2, SSH2, PTBP3, BCL2, MAPK8, DENND1A, GHR, ELF2, SYTL3, ACSL1, PIAS1, IL6ST, SRGAP2, STXBP5, BCL6, MERTK, FER, KNTC1, IFI16, RASA1, TCF7L2, RNF13, KIT, NAIP, NRIP1, ITIH5, FABP4, EGFR, RNGTT, LPL, SOX5, ATRN, TAOK1, CTDSPL2, FERMT2, PUM2, PTPN2, NIPBL, PLXNA4, DOCK11, VPS13C, BCKDHB, CNTRL, CTSB, FGD4, EMB, ADRA1A
Column: mmc1.xlsx-ST_6-Unnamed_213
Caption: Multimedia component 1

Genes (52): DYM, ITSN1, ARIH1, PDGFC, POLA1, ROCK1, HERC4, FOXO1, SMYD3, PTK2B, PPARG, CCNH, DENND4C, PCOLCE2, PHIP, BCL2, ST3GAL3, LDLRAD4, VTI1A, RAB10, FHL1, RHOBTB3, MAPK10, PIK3R5, IKBKB, CUL3, NSD1, BCL6, FERMT2, HECTD1, UBR2, EPB41L3, DIP2B, PARP4, BACH1, HIF1A, EPC2, RNF213, TAOK3, TANK, LEPR, MAPKAP1, CREBBP, SRPK2, FNIP1, KIT, ACVR1C, EGFR, CR1, MGAT5, NUS1, PUM2
Column: mmc1.xlsx-ST_6-Unnamed_214
Caption: Multimedia component 1

Genes (51): SUMF1, MAST2, HAS1, IQGAP1, DEK, RAB31, GHR, EXOC4, CTBP2, PABPC1, BNIP3L, BCL6, RPS6KC1, GIGYF2, PTPN2, EGFR, MS4A6A, ROCK2, IGF1, POLQ, PKN2, EZH2, ROCK1, DYRK1A, BARD1, KCNIP2, IL1R1, PPARG, TBL1XR1, ASPH, SUZ12, PIK3C2A, DGKD, CREBBP, UBR2, SMYD3, CAT, GRIP1, LRRK2, UBR5, MDFIC, ADIPOQ, PIAS1, RAP1A, PAFAH1B1, EYA2, DISC1, RAB7A, WAC, PPP2R1B, FHL1
Column: mmc1.xlsx-ST_6-Unnamed_215
Caption: Multimedia component 1

Genes (50): EZH2, FAF1, LGR4, HECTD1, FABP4, FOXO1, DNAJC13, MSR1, RREB1, RAP1A, POLQ, PAFAH1B1, GTF2I, HIF1A, RB1, BCL2, LSM14A, XPO1, CUL3, RBPJ, TCF12, USP25, TAOK1, ITCH, PAK2, MLLT10, PRICKLE2, SUZ12, UBR5, EGFR, RTN4, IRS2, GFPT2, POU2F1, ADIPOR2, DOCK2, DENND1A, PUM2, BIRC6, PPP3R1, GIT2, DHRS3, CAT, IQSEC1, EHMT1, MAGI2, PPP2R5A, RSRC1, STXBP5, MID1
Column: mmc1.xlsx-ST_6-Unnamed_216
Caption: Multimedia component 1

Genes (52): USP9X, COL4A1, XRCC5, PUM1, NFKB1, TAOK3, NCAPG2, LIMS1, RGL1, MAP2K1, RTN3, VKORC1L1, GFPT2, RAB7A, TAB2, MNAT1, PBX3, EGFR, BRCA1, ETV6, PPP3R1, PAK2, SIK2, FANCI, PSMA1, GRB2, MTSS1, FARP1, PPP6R2, HNRNPU, IGF1, RB1, ESR1, LGR4, SAMHD1, GABRE, DNAJC5, POU2F1, BCL6, ITSN1, YAP1, ADRA1A, DIP2A, DENND4C, JAK2, RCOR1, DHRS3, FERMT2, HECTD1, HIF1A, EMB, DGKD
Column: mmc1.xlsx-ST_6-Unnamed_217
Caption: Multimedia component 1

Genes (51): EPB41L3, CCNH, PPP6R3, IL1R1, DNM2, MDFIC, MTMR3, RERE, HIF1A, XRN1, PCM1, MAGI2, DIP2A, TBL1XR1, RNF149, PARP14, PRKDC, PTPRS, RAP1A, EYA2, IL1RAPL2, SOS1, VCAN, F13A1, ESR1, MAPK10, IRS2, AGBL4, JARID2, BRCA2, FGD4, YAP1, NFKBIZ, TAOK1, SAMSN1, NAIP, DGKD, IGF1, NCOR2, GHR, DNAJC13, COL4A2, HTT, LGR4, MAP3K2, FOXO1, PPP6R2, RNF213, RBL1, HNRNPU, FBXL5
Column: mmc1.xlsx-ST_6-Unnamed_218
Caption: Multimedia component 1

Paper: PMC10770621 (part 7 of 11)
